Paper: PMC7350935
Gene lists read by software from the paper's tables and supplementary files (Rummagene). Names were converted to human gene symbols, whatever the organism studied; row order is not kept.

Column: fgene-11-00716.nxml--Gene_name
Caption: “cell-cell adhesion” and 2 genes were involved in “neutrophil activation involved in immune response” (**Table 2**)  The DEGs from high enriched GO terms that are significantly correlated to m6A RNA methylation regulators cluster in the myometriumCDH3IGSF9BADGRL3SCN4BTNNC2TMOD2GRIP2ATF3EGR2ATP8B4PLAC8LIFFGF7HYAL1PLXNB3
Genes (15): LIF, SCN4B, TMOD2, GRIP2, TNNC2, PLAC8, PLXNB3, ATF3, ATP8B4, EGR2, HYAL1, FGF7, IGSF9B, ADGRL3, CDH3
